Paper: PMC7186373
Source: Rummagene, which extracts columns of genes from supplementary tables. Genes are given as human symbols even where the study used another organism, and not in the table's order.

Column: Table_1.XLSX-Genes_Differentially_Expressed-gene_id; Table_1.XLSX-Genes_Differentially_Expressed-esemble_id
Caption: 0.01 and FDR 0.05 among a combined total of 9,235 genes (Supplemental Figure 4, **Supplemental Table 1**)  Genes significantly differentially expressed between the CD56negCD16pos NK cells and CD56dimCD16pos NK cells (Benjamini-Hochberg procedure (BH) adjusted p-value < 0.01 and false discovery rate (FDR) < 0.05)  Click here for additional data file
Genes (534): HLA-DPA1 SPOCK2 GSTM2 ALOX5 NR3C1 GPR174 ZNF618 THEM4 RREB1 AMD1 FCER1G BMAL1 VPS35 PRF1 RGS10 PDE1B GK BATF HIC2 ATOSB GPRIN3 RELL1 CCND3 TENT5C YPEL1 YWHAH CSF1R RTL6 GUCY1A1 LILRB1 OPHN1 TC2N STAT4 KIF13A JUN FOS CD38 TRPS1 NFKBIA ZNF808 NCAM1 NIN SPTBN1 CD68 PMAIP1 ZC3H12A KLF2 ZBED4 MCOLN2 TNIK ATP8B4 BAZ2B IFI30 OTULINL PTPN2 ATG4D RALGDS NAMPT LPCAT1 KDM1B DLG5 AJM1 BNC2 TMEM123 IGFBP7 TPD52 KRT73 RUNX2 TBC1D8 SH2D1A SH3TC1 B4GALT6 TNF SLC75A1 PLEKHG3 HOPX MTRFR APOBR TLE4 ZFP36L2 HELZ MPP7 MTERF2 ZNF26 PRKD3 GALC FKBP11 C5AR1 CYRIA LRCH1 SYNJ2 STARD9 CPD AKAP5 LILRB2 TANK SOS2 L3MBTL3 PLXND1 SH3BP5 ITGA6 SERBP1 ICAM1 ZNF627 ZNF516 KLF4 S100A6 CFAP20 LTB4R ALDOA FCGR2A ARK2C KLRC4 PTCH1 TYROBP LCP2 AHI1 IKZF3 SAT1 B3GNT2 ERN1 CRYBG1 SERPINA1 SLC38A2 TXK RNF144B ITGA5 RIMKLB MPEG1 ARHGAP26 HIRA SMAGP NCOR2 CALU SH2D3C TP73 PTPN12 LEPROTL1 RAB11FIP5 PIP4K2A ACTA2 CORO1C KLRB1 GNLY RAP2A GPRASP1 BZW1 IL7R MTSS1 IRAK3 SATB1 H2AJ CEP126 ABCD2 CTSS DERL1 AUTS2 TNFAIP2 OSBPL3 PDE7A TKT CD300E RFX1 ZMYND8 CCNH PPM1M MADD NHSL2 PELI1 AMOTL1 EMILIN2 OXNAD1 PDK1 LTBP3 RORA MYBL1 FGFR1 GNAQ TESPA1 TRIM44 RUNX1 TOX ZNF571 BRPF3 TLE3 COLGALT2 ANK3 NIP7 ZBTB10 CXCL16 THBS1 HIP1 ZBTB21 KLRF1 GRAMD1B CASS4 KIR3DL2 CST3 CD6 P2RY8 ZEB1 BCL2L2-PABPN1 GPR65 STAM DYSF HK3 DMXL2 AKR1C3 PTGDS RGS1 DNAJC1 CCNJL CCDC141 ITGAM TNFSF14 IER3 ABHD2 LANCL2 CEBPD RASA2 IER5L CREM DNAJB9 GALNT3 CHD1 ARHGEF10 ZNF250 HMG20A SYTL2 RASGEF1A FCGR3B NAB1 MCFD2 TMEM170B UBE2Q2 LPGAT1 CMTM7 RAB12 NMT2 MAFB MAP4K1 KRT72 ZNF831 MGAT5 MYRF CHD7 MAP3K8 PDCD1 CHSY3 AKT3 PTMS KRT86 SLC11A1 SNN HSPA1B GRK3 IGF2BP2 TM6SF1 PRKX ERC1 DUSP10 IL18RAP PLAUR PPP1R18 PCDH1 ZBTB16 PSTPIP1 SKAP1 LRP1 AIF1 TMPO CXCR3 GAS7 IFRD1 CD84 USP36 GNB2 TIPARP LONRF3 LY9 CD3G PLXNB2 KSR1 NASP GPHRA GRAP2 SLC6A6 TYMP SLC2A1 TTN ZNF469 CEP63 MAP1S PYHIN1 MAFF SELL DENND11 CD300A BTG2 LAG3 DAPK1 CYBB GOLGA8B DHRS3 IL2RB CLIP2 PDLIM7 KIAA0930 LUZP1 CST7 HAGH HSPA1A GADD45B C4orf33 PITPNM1 HMOX1 PDE4B SOX13 EMB LATS2 YES1 GPR183 ITGB7 GSAP LMNB1 SCRN1 SLC35D1 ERMP1 PDE5A SH2D1B H1-10 CNOT2 DENND3 CLP1 CYCS TNRC6C SCIMP MBD2 TMEM71 CD226 LIMD1 TRANK1 HAVCR2 NAGA NCR3LG1 CYTH2 KLRC1 NCSTN TPST2 CDYL2 DUSP8 MID1IP1 CD86 SNRK MEF2C SAMD3 TMIGD2 SORL1 JADE1 ADGRG5 S100A11 SLC2A6 SLC38A1 THEMIS2 PIEZO1 SNX18 MGAT4A RGPD6 MATK CXCR4 PLP2 RNF125 SMAD7 NFE2L2 ADGRL1 SPI1 ARHGAP10 IL12RB2 FAM43A FCGR2B HSH2D TRPM2 ITM2A EXOSC1 RNASET2 TRIM8 DBN1 SSBP3 OTULIN NCR1 TCF7L2 RNF126 FBXW5 LAT2 RIPOR2 PLCL2 CTNNBIP1 ERBB2 GZMB DIPK2A PDZD4 SMAD3 ID2 TMEM184B CDK17 UCK2 JAK1 PSTK BIN3 DNAJB1 DLL1 CCDC88A KRAS ITGAD CD160 INPP4A BHLHE40 MICAL2 CPPED1 NCF2 BCR RAB8B SIGLEC10 DNAAF9 KLRG1 SLC22A15 HLA-DRA PRNP MUC4 MEFV HSPA6 EHD1 RASSF4 TGFBR3 S1PR1 XCL1 OSTF1 GSN BTG1 CBLB MAP7D1 IL18R1 OBSCN PLCB1 IFNGR1 HDGFL3 L3MBTL4 APOBEC3G GCSAM MYOF SPTBN5 EPHA4 BMF AGAP1 AREG ID1 ZBTB7A TMEM64 DOCK9 PILRA MPZL3 NECTIN1 DHX33 DST CDH23 TBC1D31 ABHD15 C1orf162 OAS3 YPEL2 JARID2 TENT4B TRAF1 MCTP2 ARL4C MGAM JMY XCL2 LST1 DGKH CRAMP1 ALOX5AP PEAK1 PHACTR2 ZNF331 GOLIM4 PHLDB2 ZNF844 UNC93B1 MS4A7 MED20 CCSER2 FRY PAFAH2 RABGAP1L TMED10 NCK2 MYLIP COTL1 ACAA2 SPECC1 GZMA STK26 SLC25A29 YAF2 FOSL2 COLQ PLXNA4 TP53I11 FAT4 ZNF211 INF2 LRIG1 STT3B CALHM2 IMPDH1 EHBP1L1 APP SNTB1 RNF144A GAB2 RTP5 SLC2A3 LITAF RASSF3 PLEKHO2 BCL11B UST GORASP1 FOXO1 PPDPF CD69 CRIP1 BACH2
